Gene lists read by software from the paper's tables and supplementary files (Rummagene). Names were converted to human gene symbols, whatever the organism studied; row order is not kept.

Genes (345): A2M, ABCA7, ABCC4, ABLIM2, ABRA, ACADSB, ACER2, ACOX2, ADA, ADAM12, ADAMTS14, ADAMTS8, ADAMTSL4, ADM, AGT, AIF1L, AK1, ALAS2, ANK1, ANKRD2, ANKRD29, ANKRD63, AP1S3, APOA1, APOBEC2, APOBEC3G, APOL4, AQP1, ARMH1, ARRDC4, ASB2, ATP1B3, ATP2A3, BARX1, BHLHE40, BICDL1, BIK, BOLA3, BTG2, C12orf75, C1R, C3, C4A, C4B, C4orf33, CA12, CALB2, CASP4, CASQ1, CCDC68, CCKAR, CCKBR, CCL2, CD274, CDH20, CDKN1A, CEBPD, CEP19, CFH, CHAC1, CHI3L2, CHRM1, CHRNA3, CHRNB4, CHST13, CILP, CISH, CKM, CMTM5, CNTN1, CNTNAP1, COL15A1, COL3A1, COLEC10, COTL1, CPA1, CPA4, CPNE5, CRABP2, CRACDL, CSF1, CSRP3, CX3CR1, CXCL1, CXCL2, CXCL5, CXCL6, CXCL8, DACT2, DES, DHRS3, DHRS9, DLK2, DLX4, DNAAF3, DNAI3, DPYSL3, DRAM1, DRP2, DTX3L, DYNLT5, EDA, EDA2R, EDN2, EEPD1, EGFR, EGLN3, ELF3, EMILIN3, ENG, ENO3, EXOC3L4, EXTL1, FAM107A, FAM167A, FAM43B, FAP, FBXL22, FBXO2, FSTL4, G0S2, GABRA2, GABRA6, GALNT6, GATA5, GDF15, GDF2, GFAP, GLIPR1, GPBAR1, GRAP2, GREM2, GRIK3, GSG1, HAMP, HIC1, HIVEP3, HLA-B, HLA-C, HLA-DMA, HMGCLL1, HNMT, HOXB2, HPN, HS6ST1, HSD3B7, HYAL1, ICAM1, IGF2, IGFBP3, IGFBP5, IGFBP6, IL17B, IL18R1, IL1B, IL1R1, IL32, IL33, IL4R, IL6, INMT, INPP1, INPP5D, INSIG1, INSRR, IRF9, ITGA4, JAK3, KCNA7, KCNMB4, KCNT1, KCNT2, KEL, KIAA0040, KIAA2012, KLF4, KRABD3, KRT80, LAD1, LAMA3, LAMB3, LDHA, LINGO1, LMTK3, LRATD2, LRP8, LRRC15, LRRTM4, MAB21L3, MAN1C1, MAPK4, MB, MBLAC1, MED31, MELTF, MEOX1, MGLL, MGP, MIXL1, MMP1, MMP11, MOG, MYL2, MYL3, MYL4, MYOM2, NALF2, NAT1, NFE2, NIPAL2, NLRC5, NMB, NNMT, NPPA, NPPB, NRXN3, NXPH1, ODAM, OSMR, P2RX1, PAK6, PAPPA, PAPPA2, PARP9, PDE11A, PDLIM4, PDZD7, PGA4, PGA5, PGF, PHOX2A, PIEZO2, PLA2G3, PLA2G4A, PLAAT3, PLAU, PLCB2, PLCE1, PLPPR4, PLSCR1, POU2F2, POU5F1B, PPARG, PRDM16, PROS1, PRR19, PTCHD4, PTGIS, PTGS2, PTP4A3, PTPRB, PTPRH, RAB27B, RAB7B, RAB9B, RASL10A, RASL11A, RASSF10, RCAN1, REC8, RELL2, RET, RGS9, RHOU, RIMS3, RIPOR3, RND1, ROGDI, RTL9, S100A4, S100A6, SAA1, SACK1G, SAMD11, SBSPON, SCD5, SCN1A, SEMA4B, SEMA7A, SERPINE1, SFRP5, SH2D4A, SH3RF3, SHISA2, SIGIRR, SLC17A8, SLC22A10, SLC22A8, SLC28A3, SLC35E4, SLC35F1, SLC6A19, SLC6A20, SLC6A6, SLC8B1, SLCO5A1, SNAP91, SOCS1, SOCS2, SOCS3, SOD3, SOST, SPATA18, SPN, SPOCD1, SPP1, SQOR, SREBF1, SRXN1, ST8SIA5, STAR, SUSD2, SYNPO, TAC4, TCF21, TFPI, TGFBI, TGFBR3, TINAGL1, TMEM164, TMEM176A, TMEM176B, TMEM255A, TMEM40, TMEM63C, TNC, TNFAIP2, TNFRSF10C, TNFRSF11B, TNFRSF1B, TPD52L1, TRIM22, TSPAN11, TSPAN18, UBA7, UNC13D, VSIR, VTN, WT1, ZAP70, ZBTB7C, ZDHHC22, ZFP57, ZNF469, ZNF563
Column: 41467_2025_58301_MOESM6_ESM.xlsx-Supplementary_Data_4-Supplementary_Data_4_Differentially_regulated_genes_in_human_cardiomyocytes_incubated_with_hiPM-cm_versus_those_incubated_with_FM

Genes (142): ABI3BP, ACKR4, ADAMTS1, ADCY8, ADGRE5, ANKRD44, AOC2, APBA1, APELA, AQP4, ARL11, ARRDC3, ART5, BAALC, BCL2, BEX1, BMP6, C11orf87, CACNA1A, CAPN6, CBFA2T3, CCBE1, CCDC17, CCDC191, CCDC3, CCNA1, CDHR3, CLEC2D, CNGA1, CNTN3, COL25A1, COL8A1, CPAMD8, CRB1, CTSK, CUBN, CXCL14, DACH2, DCP1B, DCX, DENND6B, DPP10, DRD4, DSC1, DUSP4, EDNRB, ELAPOR2, ELN, FAM124A, FBXL16, FGF10, FIBIN, GAB3, GABRA4, GABRB2, GALNT17, GAP43, GFRA1, GLIPR1L2, GPC3, GREP1, GRIA1, GRID1, HHIP, HMCN1, HRK, IL7, IRS2, IRX6, KCNF1, KCNIP2, KCNK2, KCNQ3, KHDRBS3, KIAA0319, LRP1B, LRP2, LRRC4C, LRRK2, MACROD2, MAP2, MAPK15, MC1R, MME, N4BP2L1, NAALADL2, NDRG1, NEGR1, NELL1, NEXMIF, NLGN4X, NPIPB11, NPIPB12, NPY, NR4A1, NT5C1A, NUDT4, NUDT4B, OPCML, PAQR5, PARM1, PCARE, PCDH20, PDE1C, PDZD4, PLEKHG4B, PLSCR5, PPP1R12B, PPP2R2B, PRR16, PRRT2, RAB11FIP4, RASGRF2, RGCC, RGPD6, RGS17, RGS4, SELENOV, SERF1A, SERPINI1, SERTM1, SLC13A4, SLC25A41, SLC25A48, SLC7A3, SPHKAP, ST8SIA4, STAC, SULT1C4, SYNPR, SYT2, TENT5C, THSD7A, TINCR, TMEM130, TNFRSF13C, UBAP1L, UNC5A, UNC5D, UNC80, ZMAT1, ZNF534
Column: 41467_2025_58301_MOESM6_ESM.xlsx-Supplementary_Data_4-Unnamed_8

Paper: PMC11950653
